Paper: PMC11727574
Gene lists read by software from the paper's tables and supplementary files (Rummagene). Names were converted to human gene symbols, whatever the organism studied; row order is not kept.

Column: CTM2-15-e70181-s005.pdf-0-Unnamed_102
Genes (7): APBA2, CERS6, IGF1R, LEF1, ST6GALNAC3, TSHZ2, TXK

Column: CTM2-15-e70181-s005.pdf-0-Unnamed_107
Genes (7): ADAM19, ANXA1, AUTS2, ITGB1, LMNA, RNF19A, TGFBR3
